Source: Rummagene, which extracts columns of genes from supplementary tables. Genes are given as human symbols even where the study used another organism, and not in the table's order.

Genes (519): AMN, GNAZ, ARL4C, CLDN12, PHGDH, HMGA1, SHMT2, CA9, EREG, SULT2B1, BBLN, CNN2, RAC1, LRRN4, GAN, UGCG, TGFB1, MMP14, TUFT1, SIRT6, RAD23B, CYSRT1, GTF3C5, LDLR, OXSR1, NAT14, SLC75A1, PLAU, WNT10A, CDC42EP5, ADAP1, PABIR2, ALDH1A3, SPOCD1, VASP, IER2, ARL8A, LTB, BHLHE40, PSAT1, ZFAND2B, PCBP2, EGFL7, TSPYL2, TMEM74B, ZFP91, VEGFB, RBPMS, ATP1B1, KRT10, SIPA1, SEMA7A, PDE9A, CTSD, TIPARP, DUSP5, ETS2, RNF224, KCNK5, SLC7A5, PRR13, MAPK1IP1L, PAFAH1B2, HSPA1B, SREBF1, NDEL1, ATF6B, CDKN1B, DPYSL2, CD70, GIPR, F2R, IDI1, TPRA1, ME1, PDK4, TMEM41B, JUN, ZFP36L2, BBC3, HMGCS1, NCCRP1, UBXN1, ABHD14B, C17orf67, ARPC4, LGALS9, RPS28, PIM3, ZNF503, TNFSF12, ABHD17C, FKBP1B, ATP6V1A, KLK1, TRIB3, PLAUR, LGMN, AREG, NLRC5, TMBIM1, MTPN, MVD, MT-ATP6, SLC17A9, PLLP, TGFB1I1, CLIC3, ERRFI1, VIPR1, JUND, E2F3, FHL2, PIAS4, MB21D2, CLDN9, MT-ND2, CST3, TJAP1, SLC1A5, HSPA1A, CDX2, ABI3BP, FOS, UBALD1, URAD, FSTL3, EEIG1, DAG1, CHCHD10, BCL2L1, HES5, VAMP2, ELOVL1, PEDS1, PLBD2, LNX2, C6orf136, PHLDA3, YPEL3, POLR2I, PGCKA1, SLC15A3, ZFP36, PRSS1, HYAL2, MUC12, RBM27, DDAH2, SCNN1A, MT-ND1, SPPL3, KRT17, PCK1, DCAF15, BCL10, CEBPB, OTUB2, RPS15, RPL13, CXCL1, RAB9A, GPSM3, VSTM2L, PRRC1, PYCARD, TSPO, SCD, ENKD1, OVOL1, PGLS, CCN2, PIM1, DRC10, HSD17B7, PER1, PSMA2, TIMP2, GNAS, EDC3, PCYT2, BCL3, DLK2, SUMO4, S100A14, ELAVL1, METRNL, PSAPL1, CLDN4, PBXIP1, HSF2, PCDH9, NECTIN4, RYBP, H2BC9, PSMA1, PPP1R15A, ASPHD1, DDIT4, MZT2A, FAAP20, NHERF2, LRRC42, CLMB, HLA-A, TMEM160, WBP2, PPP3R1, ENTPD8, CHMP4B, PTP4A1, CAMK2N1, BABAM1, NR1D1, CEACAM5, RPS19BP1, BAIAP2L2, KRT16, PABPN1, LAMTOR4, GPRC5C, SLC34A2, PPP2CA, CBX4, MUC1, STARD10, NFE2L2, ST3GAL4, NEDD8, THOC6, PICK1, AQP5, TMEM134, MARK4, TMEM219, SLC5A3, ISG15, ECH1, ATF3, IRF1, PROSER2, RPS2, SFN, RPS19, PRDM1, SYNGR2, DHCR7, MRPS6, RPP25, SDCBP2, ELOVL5, CKB, IGFBP1, LHFPL2, ADM, RRAD, TMEM238L, MAP1LC3B, KLF5, SET, SOS1, HSD17B12, GFPT1, MT-CYB, WNT7B, NICOL1, GRPEL2, CDC25B, ZNF524, PLA2G3, IER5L, MIDN, TNFRSF21, NPC1L1, APRT, CDKN1C, YJU2, SMIM3, RRAGC, AEBP2, GPN2, FCHO1, MT-CO2, H1-3, SMURF2, C1QL1, NUDT4, DLL1, ADAMTS15, TIMP1, GOLT1A, IGFBP3, USP38, RPLP1, AGPAT2, SPIN4, GCOM1, UBE2B, FGFBP1, OTUD1, C12orf57, CHCHD5, TMUB1, COX6B2, SLC20A1, HLA-B, TSKU, NELFA, TBX3, INAFM1, CYP1A1, SIK1, MAPRE3, PPP1R14B, MTHFD2, CA12, TMUB2, FXYD5, STX10, EFNA1, DUSP1, FGF19, CPNE7, MT-ND4L, SERTAD2, RPL28, GSKIP, MBOAT7, PRRX2, R3HDM4, HBEGF, RPS5, ACSL4, IRF7, TSC22D3, MSMO1, FPGS, SCAND1, MT-CO3, BRI3, PMP22, RNF126, SEC61A1, ARL6IP1, NPIPB15, LMO7, RANBP9, PRMT2IP, DDIT3, FTL, SECTM1, PRSS22, FOXQ1, PXDC1, INSIG1, GNAI1, RPL18, GAD1, WIPF3, COA8, HMGB2, COMTD1, DUSP4, PLOD2, SQLE, DNAJC4, MZT2B, UBALD2, TFAP2A, MAPK3, COPE, H1-10, PRSS2, MSI2, TMEM141, FEM1B, HSF1, PDLIM4, CPEB3, RPS9, H2BC21, KHDC4, DUSP10, ADRA1D, MED11, SNTB1, IER3IP1, TPD52, SHC2, SLC2A1, SSNA1, CDYL2, RAB5C, ZFP36L1, C6orf141, PICALM, MYADM, AGPAT1, FOXA3, SEC24A, RPIA, ID1, WEE1, MAX, VDAC1, MNT, RGMB, EDN2, YARS1, BAG4, NKIRAS2, LOXL4, CPAMD8, LMNA, SHPK, RHOV, FOXO3, AHRR, STC2, HCFC1R1, MT-ATP8, ISY1, JUNB, DPM3, ARPC1A, STX4, LIMK2, TCIM, MAN1A1, PDLIM1, MXD1, MMP24OS, PARD6B, STARD4, PMF1, CDKN1A, CDC34, GLIS3, ZYX, UBOX5, MVK, SH3RF1, CSNK2B, VKORC1, EHD2, MYZAP, IER3, CDC50A, KLF4, MT-ND5, CPD, PERM1, PROC, SNRPB, CRABP2, SERTAD3, H1-0, TRAPPC6B, HS3ST1, MAFF, TSC22D1, PPP3CB, YOD1, ZNF358, LURAP1L, CLIC1, CCDC85B, TOX3, DAPK3, ENO2, GRAMD1A, TNS4, CD81, KISS1R, PPP1R14C, BTG2, ID3, SYT8, CERS5, CTDNEP1, TPBG, CYP1B1, UBTD1, FUT1, TNFSF9, BMF, DGKE, TMED7, PFN1, GDF15, HES4, CLK3, HTR1D, POU2F3, TUBB, SUDS3, PCSK9, LY6E, ATP5F1D, DUSP6, TPP1, CCNJL, GRINA, NDUFA11, MT-ND3, MT-ND4, PRXL2C, MRPL23, CARS1, RBM15, CITED4, RAB5A, SARAF, CDK2AP2, OASL, EHF, NCEH1, PITX1, CBLC
Column: ppat.1008851.s008.xlsx-Up_eaec_sig_0_05-GeneSymbol

Genes (12): CYP1A1, CITED4, MB21D2, ATF3, HS3ST1, SERTAD2, TIPARP, HBEGF, TSC22D3, PIM1, AREG, EREG
Column: ppat.1008851.s008.xlsx-UP_EAEC_genes_overlap-Common_to_all

Genes (21): SLC1A5, ZFP36L1, SLC7A5, PARD6B, DUSP5, SCAND1, ERRFI1, CBX4, RGMB, MYZAP, RRAD, CYSRT1, FGFBP1, WEE1, ARL4C, GAN, PIM3, ADM, PPP3R1, TNFSF9, UGCG
Column: ppat.1008851.s008.xlsx-UP_EAEC_genes_overlap-Common_to_Duodenum_Jejunum_and_Colon

Genes (36): DDIT4, RPL18, NPIPB15, CD81, SEC24A, EDN2, RPL28, C17orf67, RPS28, RAC1, CHCHD10, TMEM41B, MUC1, CTSD, NR1D1, NICOL1, RPL13, PICALM, MAP1LC3B, COPE, YOD1, MZT2A, RPS19, KLK1, RAB9A, ATP5F1D, ELAVL1, PHLDA3, BABAM1, UBE2B, MZT2B, PCBP2, RAB5A, RAB5C, CSNK2B, HSPA1B
Column: ppat.1008851.s008.xlsx-UP_EAEC_genes_overlap-Common_to_Duodenum_and_Colon

Genes (70): LOXL4, PSAPL1, NECTIN4, KRT17, CKB, RPP25, SECTM1, UBTD1, TSKU, PXDC1, ALDH1A3, GNAZ, TMUB1, GCOM1, ADAMTS15, SLC2A1, NCCRP1, IER5L, NUDT4, DUSP1, STARD10, ZFP36, DUSP4, JUND, MAX, RBPMS, PLLP, CDC34, GDF15, EEIG1, OXSR1, CEBPB, H1-10, PRSS22, MAPRE3, TUFT1, R3HDM4, PPP1R14B, VIPR1, CBLC, HES4, RNF224, OVOL1, ASPHD1, ZNF524, SIK1, PROSER2, TSPYL2, SERTAD3, JUN, CDC25B, SEMA7A, CDKN1A, ID3, TNS4, BCL3, ZYX, UBALD2, PDLIM4, TPRA1, JUNB, PMF1, MXD1, PPP1R15A, PRMT2IP, CDX2, TNFRSF21, GAD1, EDC3, DRC10
Column: ppat.1008851.s008.xlsx-UP_EAEC_genes_overlap-Common_to_Duodenum_and_Jejunum

Genes (8): IER3, FGF19, MAFF, SNTB1, RHOV, TOX3, RPS2, PSAT1
Column: ppat.1008851.s008.xlsx-UP_EAEC_genes_overlap-Common_to_Jejunum_and_Colon

Genes (230): TGFB1, CYP1B1, MT-CO2, NAT14, PABPN1, PPP1R14C, VKORC1, ENKD1, SUMO4, CLDN4, MIDN, SIPA1, AGPAT1, PRDM1, SULT2B1, LNX2, TMED7, CLDN9, KLF4, SLC20A1, SLC34A2, PLBD2, GPRC5C, TMEM141, MT-CO3, CLMB, ECH1, PBXIP1, CLIC3, SHC2, MT-ND3, WBP2, EGFL7, PER1, DNAJC4, MT-ND1, FPGS, COX6B2, INSIG1, NKIRAS2, MBOAT7, CTDNEP1, NEDD8, SYT8, PROC, ISY1, BBLN, METRNL, ATF6B, SPPL3, STX4, C6orf136, FHL2, TRAPPC6B, ABHD14B, STC2, RPIA, PAFAH1B2, ZFAND2B, LAMTOR4, CA9, TMEM219, POLR2I, PABIR2, OASL, CERS5, IGFBP3, DLK2, FOXA3, BRI3, EFNA1, GIPR, ISG15, CA12, PMP22, LHFPL2, CCNJL, SQLE, SHPK, VASP, FEM1B, PTP4A1, PSMA1, CPEB3, KCNK5, YPEL3, HCFC1R1, DPM3, AGPAT2, H1-0, SCNN1A, LDLR, STX10, TRIB3, HTR1D, TMBIM1, BCL10, ID1, H2BC9, AEBP2, CDKN1C, DUSP6, SEC61A1, THOC6, H2BC21, IRF7, F2R, STARD4, TBX3, PLA2G3, TMUB2, EHD2, ABHD17C, ZNF503, MSMO1, TMEM160, YJU2, ABI3BP, C12orf57, MT-ATP8, C6orf141, LMNA, GOLT1A, MT-ND2, DLL1, MVD, SIRT6, TNFSF12, AMN, PITX1, PLAUR, MT-ND5, NPC1L1, FAAP20, CCDC85B, UBOX5, PEDS1, RYBP, COMTD1, FSTL3, MT-CYB, DHCR7, HSD17B7, MT-ND4L, MAPK3, MT-ATP6, GPN2, FCHO1, ATP6V1A, CDYL2, ACSL4, PCSK9, MYADM, PRXL2C, C1QL1, ARPC4, NDUFA11, ETS2, CPNE7, DAG1, BCL2L1, DGKE, HYAL2, MMP24OS, ADAP1, SDCBP2, MRPL23, SREBF1, SCD, PCYT2, UBXN1, CAMK2N1, ELOVL1, SSNA1, CPAMD8, DPYSL2, SLC17A9, MNT, PDE9A, IER2, FUT1, LGALS9, IER3IP1, PERM1, ENTPD8, MAN1A1, SH3RF1, MT-ND4, CNN2, SLC75A1, FKBP1B, ZFP36L2, GRINA, GTF3C5, MARK4, ZNF358, GFPT1, TIMP2, HMGCS1, PGLS, FOXO3, KRT10, TPBG, TMEM134, SLC15A3, TMEM238L, BHLHE40, TPP1, ADRA1D, DDIT3, CDK2AP2, POU2F3, ENO2, H1-3, FOS, GLIS3, MED11, URAD, E2F3, VEGFB, SARAF, PYCARD, DDAH2, TSPO, RRAGC, GSKIP, VAMP2, TMEM74B, MMP14, MVK
Column: ppat.1008851.s008.xlsx-UP_EAEC_genes_overlap-Unique_to_Duodenum

Genes (56): ATP1B1, CXCL1, MAPK1IP1L, WIPF3, CST3, TUBB, RANBP9, TSC22D1, ZFP91, RBM27, HLA-A, RPLP1, PSMA2, APRT, KHDC4, SPIN4, HMGB2, MUC12, PLOD2, HLA-B, LGMN, MRPS6, IGFBP1, FTL, RPS9, VDAC1, PRR13, PDK4, RPS5, PPP2CA, GNAS, S100A14, SET, CCN2, FXYD5, CEACAM5, PPP3CB, RAD23B, ME1, ST3GAL4, NFE2L2, PFN1, COA8, CHMP4B, IRF1, LURAP1L, ARPC1A, LRRC42, CHCHD5, LY6E, RPS19BP1, OTUD1, SMIM3, RPS15, TIMP1, PDLIM1
Column: ppat.1008851.s008.xlsx-UP_EAEC_genes_overlap-Unique_to_Colon

Genes (74): OTUB2, LRRN4, PRSS2, USP38, SHMT2, PCDH9, TJAP1, CDC42EP5, INAFM1, NDEL1, TCIM, WNT10A, GPSM3, LMO7, KISS1R, PLAU, HSPA1A, DCAF15, VSTM2L, NLRC5, HES5, EHF, PIAS4, TFAP2A, GRAMD1A, MSI2, SLC5A3, PRSS1, BAG4, NCEH1, DUSP10, HMGA1, WNT7B, SYNGR2, SUDS3, MTHFD2, KRT16, YARS1, CLIC1, HSF1, PICK1, CARS1, LTB, SPOCD1, SFN, CRABP2, CLK3, BTG2, NELFA, RNF126, AHRR, HSF2, PHGDH, ARL8A, GNAI1, CDKN1B, CD70, RBM15, BMF, BAIAP2L2, NHERF2, SOS1, LIMK2, TGFB1I1, SNRPB, BBC3, AQP5, GRPEL2, PRRX2, FOXQ1, PGCKA1, SMURF2, UBALD1, DAPK3
Column: ppat.1008851.s008.xlsx-UP_EAEC_genes_overlap-Unique_to_Jejunum

Genes (7): HSD17B12, MTPN, CPD, PCK1, CDC50A, ARL6IP1, PRRC1
Column: ppat.1008851.s008.xlsx-UP_EAEC_genes_overlap-Unique_to_Ileum

Genes (2030): CAMK2D, CNN3, PLA2G3, MAFF, NTF3, TMEM91, TAGLN2, MRPL28, MIEN1, FEZ1, TGFB1I1, SUDS3, C2CD4B, VEGFA, TECR, CLIC1, NMB, RPS6KA3, SLC34A2, E2F7, SLC16A1, RAD9A, JUP, IFI27L1, ADAMTS15, LMNA, BBC3, IL15RA, SMNDC1, CENPT, APBA3, PTP4A2, MUC13, PMF1, PDP1, GPR87, PSENEN, ATF3, EPS8L1, MOGAT3, TMEM134, GTF2A1, ATP6AP2, EZR, S100A6, AFF4, SET, RPS15, RHOB, NR4A1, SMAD2, TRAPPC6B, RPS16, EDN2, ARL8B, PBX4, DPM3, CABLES1, TVP23C, SQOR, COL16A1, TMEM74B, SIPA1, CDC50B, ATP5MC2, ARID5A, FAM50A, LAMA3, RRAGD, RAB7A, SMIM1, TMEM219, SH3BGRL, LYPLA2, NUP98, CHCHD5, LGALS9, GRAMD1A, GNB5, ZBTB7C, EGLN2, CDKN1A, RAP2C, CCL2, CPEB4, TSPAN13, RHOV, IMMP2L, RHCG, PTBP1, SULT2B1, PDE9A, RAC1, SDHD, EREG, OTUD1, IFITM10, CXCL10, SLX9, CAMLG, APRT, SERTAD3, SLC5A3, PAK2, SMAD4, SF1, CX3CL1, MLF2, NUB1, IGFBP1, NUDT4, SIK1, TCEA1, MSX1, MT-ND5, CPT1A, PRSS22, UGCG, PREP, CHCHD10, MARCHF5, BMF, TOX2, SBDS, TMEM167B, RAP1GAP, COMTD1, NOS2, KCNK1, RBM27, SLC43A3, GNAI3, SP2, SAMD1, WNT7A, TNIP2, SDHAF2, PPP1R14C, GOLT1A, ATP6V0B, LSM14A, NT5C, SNTB1, CASP10, MVD, ANP32E, STARD10, STX11, NDRG4, TRIM15, EXOSC4, C17orf67, WDR26, BMP2, BCL3, MAPK1IP1L, GTPBP1, PDE4C, RRM2B, ABCG1, TIMP2, NOL4L, FAM222B, ACTR6, IGFBP2, PRRC2C, RB1, AGFG1, CLMB, ID4, CABLES2, KLF5, MARK4, EXOC4, GOLPH3, NFATC2, LRRC42, POU2F1, FAM220A, SMG7, RING1, SERPINA3, GOLGA5, DRD1, CREB5, LPIN1, HSD17B10, NFATC1, MAP2K1, NDUFA11, INAFM1, SDCBP2, ALCAM, FNDC4, APP, PCK1, IFITM3, CTSC, NAV2, FTL, USP38, LAD1, CAPN5, MYADM, NICOL1, TMEM33, EAF1, CCSER2, MARCKSL1, SLC15A3, ACD, MED15, TNS4, ADAP1, RNF114, GIPR, HMCES, CSRNP1, KBTBD2, MIDN, ADAM8, MRGBP, EFNA1, FOSL1, ECH1, JPT1, CLDN12, RAB8B, GUK1, PCSK9, LACTB, ECT2, OR10H1, PIN1, CEACAM1, KRT16, FIS1, WDR83OS, DAG1, ABI3BP, SMOC1, FLNA, ARPC5, BAIAP2L1, PRRG1, PGLS, TPBG, SMS, UBE2A, N4BP3, ERP44, TAB2, WBP2, EBP, MT-ND4L, PLEKHF1, TMEM238L, TICAM1, AP5Z1, ANO6, CDC42EP1, MORF4L1, DUSP1, NFE2L2, NDUFS6, PSME1, ETV7, S100A3, GPC1, PRPS2, ZFP91, SERPINE2, RRAS, CTH, RCHY1, TLK1, CHMP2B, PLSCR1, BATF2, ZNF664, GATAD2B, TGFA, KCNF1, CDKN2A, PLEKHG3, SLK, RAB9A, NELFA, LAMTOR2, NMUR2, WIPF3, LAMTOR3, MSRA, HSPA1B, OTUB1, EPS15L1, IRF3, NDEL1, SMIM22, RRAS2, BAD, PELI1, UBL3, IGFBP3, SELENOK, CCDC174, MKRN1, C11orf68, C1QL1, PQBP1, SF3A1, TPRA1, SETD1B, TBC1D10A, LARP6, PSMB6, TRABD2A, SCAMP3, CCDC88B, PHLDA2, PLPP2, PPP1R15A, ARL14, MRPS35, PARL, ZMAT3, ATAD3C, VMP1, SQLE, LAPTM4A, GM2A, SLC30A7, RAPH1, DYNLRB1, SOS1, CNOT6, DCP1A, MDM4, ABHD17C, DEPP1, ERLN, PCBP2, THBS1, RNF126, SMAD7, TRIB2, TSC22D3, DSC2, CARD19, NPPB, RTN3, RNF39, ZNF267, TC2N, TSC22D1, PLIN5, ARHGAP27, BIK, PPM1G, GFPT2, IFNGR1, SCNN1D, FXYD3, TMED10, MBD5, NR1D2, RRBP1, WFDC3, FAM117B, SLC2A6, FUT3, CCL15, MEF2C, VAPA, EIF1, TAT, KHDC4, TGFBI, FOSB, GPR108, ISG20, AFTPH, TPD52, DNASE2, LPAR2, TNFRSF11A, FOXO3, FOXJ3, SEMA3C, ZBTB43, NDUFV1, RNF11, PRSS2, MUC1, SPPL3, KRT17, SLFN11, UBXN6, CCL20, PCOLCE, CKB, BNIP5, NECTIN4, PHF1, SLC2A1, BRD4, MMD, BNIP3, EFEMP2, SH3BP2, MT-ND4, QTRT1, CA9, BABAM2, PLOD2, GRAMD2B, RHBDL2, STRIP2, FAM241A, CLDN1, BRI3, PPP2CA, BIRC3, IL12RB1, CHMP1B, MAPK6, ZFAND3, CDCP1, FEZ2, PGGHG, ACHE, TUFT1, ABHD11, CORO7, SH3RF1, PHKG2, GLUL, GCKR, HAPLN3, CYBA, MICB, BCL2A1, CNOT9, GPS1, ITGB8, SLC35A3, TPM2, DNAJB1, FAM167A, ARFRP1, STK3, SERPINB7, LIF, SLC19A2, TRAF3IP2, PPP3CA, SENP2, LITAF, DDIT4, UBTD2, AJUBA, TFAP2A, PHPT1, ELOVL1, GATA4, RRAGC, LDAF1, BHLHE41, TWSG1, TSTD1, CHMP4B, ERBIN, B4GALT3, SNIP1, KIRREL2, STAP2, VPS26A, UBALD1, ERAP2, TNFSF14, ANAPC11, BLOC1S6, SLAIN2, ATP6V1H, CDKN1C, KLK1, LURAP1L, MOB1A, UBOX5, KIAA1191, SAPCD1, NCK1, UBAC2, CMPK1, RPL13, RBPMS, OPTN, CGAS, PTAFR, TUBB2B, GOLGA7B, PEMT, IL3RA, CDC42EP5, DSTN, RPS5, CDH24, RAB13, MAT2B, CDK9, COMMD4, ISG20L2, NREP, CELF2, MMP24OS, PNPLA2, STX4, DNAJC4, KCNN4, UBE2R2, TMCC3, DAP, MED14, STARD4, CCN2, HEXA, TSPO, CXorf38, JUN, ANGPTL8, CBARP, ACOX1, PSTPIP2, FBXW7, PRR14, RELB, GPRC5A, SH3BGRL2, FADS1, TNFRSF21, DTX2, JUNB, PABIR2, PPP3R1, PPP2R5B, MSANTD3, SYT11, NR1D1, COL7A1, IDO1, FAM174C, CNFN, CEBPD, NRARP, CORO1A, CD44, SCARB2, CA2, SKIL, NOP53, TPP1, CD70, HERPUD1, IGFL1, NDUFB10, SLC3A2, GAREM1, PSMB2, STX10, TNFRSF1B, TNFRSF14, CA13, IRF6, GADD45GIP1, CDK17, GNAS, UBE3A, HNRNPH2, TK1, YTHDF1, PCSK4, B3GNT2, RAB25, CSTB, NPC1L1, RPS17, PDLIM7, CPAMD8, TUBB, RELT, DCUN1D3, HPCAL1, PIK3IP1, G0S2, PTBP3, LMBR1, ISM2, VPS28, BCKDK, MOB1B, IL1B, MARCKS, DUSP8, HNRNPR, SARAF, ARHGAP30, LPAR5, GMEB1, GTF3C5, FBXO46, AOAH, SWAP70, POLR2J, PRSS3, WASL, POLR1H, RAB2B, GSTP1, RARRES2, FUOM, SDC4, UBASH3A, TMEM248, TRIB3, ETV6, PLCXD1, CTDNEP1, ARHGAP17, CA12, CEBPB, TLCD1, HSD17B7, DDR1, ZNF385C, ID2, MLPH, CTNND1, R3HDM4, QPCTL, CRYBG2, TRIM31, SCAF8, IFRD1, ARHGEF35, C9orf78, LMNTD2, ARL6IP4, IZUMO4, MX1, RBMX2, ARMCX3, PDAP1, ENKD1, FOS, CSNK1G2, COTL1, USP14, NFKB1, LOXL4, EMC8, TMEM263, CYCS, DRC10, CD81, DCAF15, MAPRE3, TMEM141, BHLHE40, MRPL14, CDX1, TMEM178A, ARL6IP1, ACTB, VEZF1, RPL36, CRB3, NPIPB15, PLEK2, ECM1, MUC4, SIGIRR, TRIQK, DCTN3, OVOL1, RPL18A, GABARAPL1, REM2, NCEH1, CCDC85B, RIPOR3, JCAD, UBE2Z, ITGB6, KCTD5, TMEM132A, RAB5C, SLC6A7, STAU1, TNFAIP6, UPP1, PPP1R2, IST1, CLASRP, TMEM41B, FBP1, RTN4, LYPD3, PSMA2, RCOR1, ZMPSTE24, HLA-A, SGMS1, RBM7, SOX9, TVP23B, TGM2, RAB14, GPCPD1, TNNT1, TMEM231, MBOAT7, SAP30BP, RPS19BP1, CYSRT1, PRR13, RBM15, SEMA4A, MED28, CHST2, NENF, NAMPT, CFAP46, RHPN1, AK4, MRPL52, DEDD2, PICK1, CELF1, ATP6V1G1, TMEM208, RASSF5, MPZL3, EIF4EBP1, OASL, MED4, TOX3, LGMN, FAM149A, CXCL3, NAB1, AP1AR, HSPB1, WASHC4, PRRG4, PTPN12, LSM4, ROBO3, TM9SF3, RAD23B, RARRES1, NAA10, ALDH1A3, TMEM217, DHRS4L2, MVB12A, GAD1, PHLDA1, ST3GAL5, SNX16, REG4, ARPC1A, ITGAV, RHEB, ELOB, PSMC5, MAGT1, PRRC1, PARM1, RREB1, A4GALT, GCNT3, ACBD3, SERPINB2, YIPF6, OSER1, ATG9B, FKBP1B, CSF3, POU2F3, HIVEP1, EID3, PAFAH1B3, MNT, CEP131, SERPINE1, THUMPD2, PPP1R11, SLC39A11, RAI14, QPCT, ICAM1, ANG, GIPC2, EGFL7, ALDOA, PPP3CB, SLC6A19, GGCT, RPL35, NECAP2, OGFRL1, CAV2, HJURP, GCOM1, SLC44A4, EPS8, ZNF394, SPRED1, UBE2G1, TRPM5, WNT7B, BSG, SPAG16, FBXL15, CCNI, SYPL1, SLC25A45, CBLC, DHCR7, PMAIP1, B4GALT1, ARL16, VAMP2, SLC52A3, CYP1B1, HSD17B12, RPL38, PPP1CB, CASK, FRMD8, MYZAP, RPS26, SAXO4, SPOPL, SLC27A3, CDK18, PSAPL1, MAP1LC3B, PLK3, ERRFI1, IFNGR2, THBD, SNF8, UBALD2, ATF6B, ICOSLG, TNFRSF9, CRABP2, AREG, FGFBP1, RNF111, CLEC2D, S100A10, TAF3, EFR3A, RILPL2, MAX, UNC119, HECA, FEM1B, GNB2, SREBF1, BACH1, MT-CO2, YTHDF3, ZBTB7A, GASK1B, HINT3, SCD, NPC1, LY6D, HSPBP1, PGLYRP2, SHB, SYNGR3, IER2, EHD2, RHBDF1, ME1, RNF145, MYCBP, PXDC1, FAM107B, PSMA1, CNKSR1, UBE2D1, ARTN, CDK2AP2, MT-ND2, LAMP3, KISS1, GNB1, C3, HDGFL2, PNMA2, MRPL41, KRT10, AP1M2, ATP5F1D, PFN1, INSIG1, STAT5A, WWTR1, MED13, RNF125, SERINC3, CLDN4, GPX1, SCNN1A, CLIC4, ID3, MT-CO3, EBI3, VIM, GJB3, HNRNPK, SLC15A4, BAZ1A, CAV1, TBL1XR1, FA2H, NFKBIB, AZGP1, YJU2, SPRY4, BARX2, SUCO, TRIM16, SHOC2, RTF1, DRAM1, PBXIP1, CNN2, VAMP8, PER1, SH2B3, TNF, PAN3, ZNF358, RALY, SYS1, GFPT1, ZNF524, H1-3, ATP1B1, KMT2A, SPAG7, DERL1, RPL19, SRRM1, HNRNPC, SLC37A1, CEP72, SYCE1L, RAB18, CCND2, HIPK1, PABPC1, PLLP, TIMM17B, EPOR, PLP2, HSBP1L1, RHOG, ZNRF1, PAWR, RUNX3, BTG2, TBC1D22B, BTBD19, RHPN2, SLC7A5, ELOVL5, DYRK2, DUOXA1, PSAP, PDHX, GNAI1, YY1AP1, NPTX1, PDIA3, ANKLE2, DAPK3, TIFA, C6orf141, TRAPPC6A, SF3B5, SLPI, GABARAPL2, CACNG8, PCGF2, IGFBP6, SGMS2, VPS37D, H3-3B, RHBDD2, CCDC9, TOR1AIP2, RFC2, SLC6A14, CCNG2, DNAJB9, CENPA, FSTL3, CD24, ECE1, LDLR, ASPHD1, RNF128, ARFIP1, PPM1B, MDK, MXD1, CDC42SE2, JAG1, MEX3C, TCF7L2, UPK3A, IRF1, FNDC3B, PLPP3, RNF144B, CMTM3, PDE12, MSMO1, SUN1, MGMT, RPS15A, KRT14, PTP4A3, ZNF217, CPEB2, ZFP36, OLFM4, IMMT, C2CD4A, LIN7C, HNRNPDL, NLRC5, SLC25A25, CD74, DNAH17, UBE2D3, IFI27L2, TNFAIP3, PPDPF, MBNL2, RCAN1, IL1RN, BCOR, PRMT2IP, MXD3, LAMTOR5, RAB1A, PERM1, WDR13, NLGN2, CANX, LAMP1, ARPC4, SNPH, RPS6KB1, RAB2A, BCAR1, DUSP6, SLC6A18, UBE2M, OXT, CYB5R3, RPL27A, SCAF4, CRTC2, PITX1, FMOD, RIPOR1, AXIN2, TNFAIP2, PGCKA1, CD99, HDGF, MRPL23, TSPAN1, GLCE, DDX39A, CEACAM5, TSC22D4, STC2, UBXN11, INSR, SNRPN, PSAT1, TMEM106A, CPNE1, SIAH1, ERG28, TTLL10, IL36G, ARHGAP42, ZFP36L2, KLF3, MFSD2A, ALOX15B, SHC2, CATSPERB, SAV1, TRAFD1, SH3BGRL3, TRPT1, HMG20B, PALLD, HEBP1, C11orf96, CAMK2N1, CCL5, BDKRB1, DENND3, ARMH1, ZFAND6, DOC2B, MSI2, NR1H2, PAK4, OAZ1, AGPAT2, CYLD, ENTPD8, EEIG1, ACSL3, PRAP1, CHIC2, MTPN, CXADR, RBPJ, GEM, ETV3, TMEM200B, F2R, LMAN1, PAFAH1B2, FAM174A, FEM1C, GNG12, HEG1, WAC, EXOC3L4, NFIB, FAM43A, GPX4, BCL2L12, ZRSR2, MTHFD2, SPIN4, HIGD2A, PTS, CSNK2B, ZC3H12C, TMEM238, HSF1, ZBTB21, RAB21, SAT2, LRG1, KAT6A, S100A14, KCNK5, CLK3, LY6E, INO80C, STYX, SLC9A1, NEURL3, IER3, CTSS, HNRNPD, RPL13A, PPP1R35, E2F3, RNF138, SLC25A29, H2BC21, PDLIM5, LCN2, TSPAN5, PAK1, TMUB1, DLST, TSPAN3, RAB3IL1, RAD21, FKBP2, KRT18, DDIT3, DCAF12, MAN1A1, TMED7, PRKAA1, PTP4A1, DPCD, PRPF31, TMEM92, RGMB, RALA, CDKN2D, USP10, GDF15, MT-ND3, SETD3, ONECUT3, KLF6, CPNE7, KPNA4, ITGB2, CHAC1, COQ10B, UBE2F, PHLDB2, REL, TMEM87B, RANBP9, NDUFA5, GOLM2, IRF7, GMDS, TMBIM1, RRAD, SOCS1, IER3IP1, NDUFA9, STXBP1, RAB44, CSF1, STYK1, TNFSF9, TAX1BP3, ST13, UBE2K, SPINT1, DEGS1, LSM8, AQP5, ARFGAP3, ANKRD22, FSCN1, TNFSF12, METRNL, CFLAR, HMGCS1, CD164, ISY1, FOXO1, HLA-B, SHPK, TAPBP, LRRN4, TMEM41A, TMEM234, IL10RA, N4BP1, NRAS, UBQLN2, LLGL2, ASGR1, PPP4R2, AP2S1, THEMIS2, CYSTM1, RAC3, RPS3, C6orf136, ZNF581, PDLIM1, DNM1, CRY2, EGR3, MMP14, PRNP, POU6F1, MMP10, HYCC2, VEZT, GPI, RBMS1, PRKD3, ERN1, FHL3, PDLIM4, PTGES, SLC1A5, APOE, ZNRD2, CST6, PRDM1, PROSER2, PLEKHG5, FPGS, C3orf52, YWHAG, PROC, BTG1, NPIPB5, HMGA1, CDH3, GPRC5C, NXN, ATXN7, KDELR2, CUTA, RAB22A, TNFRSF1A, TMEM160, ZHX2, PELI2, CCDC28A, VPS4B, RPL22L1, FUBP3, IL19, TPGS1, ZFYVE27, KHDRBS1, PABIR1, TARDBP, TAP2, RHOC, UBE2B, VASP, CDA, DUSP2, ARL5B, CTSZ, SOCS3, YPEL3, CYP2B6, RAP1B, YOD1, ADCY4, TMOD3, SEC24B, ARFIP2, SIRT6, SEC24D, FAM89B, RNF224, KCTD10, NFKB2, SEMA4B, SLFN5, CTSD, MFGE8, YWHAZ, IL32, TSKU, NPR1, CTTNBP2NL, RAB6A, DLK2, RFLNA, H2BC18, RYBP, MAP3K8, ZDHHC18, KIAA1217, SGSM3, ACSL4, TJAP1, AMN, CST3, ATF4, GRINA, ADRB1, HCN3, CDC42EP2, ARK2N, CSNK1E, MT-ND1, TSPAN15, TNFRSF12A, BCL2L1, RPS2, DUOXA2, UBE2E3, FAM234A, SRP19, BCL10, SMIM24, FOXJ2, SHF, S100A16, NUCKS1, GMPR, CDC50A, RDH11, USP12, TSPYL2, AURKC, STXBP2, DIAPH2, FAU, NME3, ALDH2, WNT10A, ENO2, HTR3A, TMEM11, NTHL1, ONECUT2, CDC42EP3, GADD45A, UBE2I, ALKBH7, ADIPOR2, KCMF1, NIPSNAP2, NUDC, VEGFB, FKBP1A, DDAH2, HLA-G, SLC8B1, TLE2, SNRPB, DUSP4, HSPA13, CAMSAP2, GABBR1, RUNX1, HRAS, PML, SERINC2, COL6A1, EXT1, LYPD5, ZNFX1, MYL9, IDS, ITGA5, HES5, UBE2S, BAG4, BTG3, DNTTIP1, MAP7D1, RRP1, PLEKHO1, QSOX1, ATF7, SDCBP, SMAD3, DDAH1, SAA1, POLR2I, MRPS6, CFL1, FERMT3, ETS1, SREK1IP1, MUC20, IL20, PTTG1IP, SEMA3B, MAPK3, HIBADH, XAB2, LIPG, HBEGF, SUMO4, IER5, POLR2M, LGALSL, EFCAB14, ATP6V1F, RPP25, SDE2, STK39, WAPL, TSC22D2, KRT86, BROX, PFDN2, PIM3, PPP1R15B, CD2AP, UCKL1, HIVEP2, RPS28, SCD5, YARS1, SF3B2, SLMAP, NDUFA13, NUAK2, GJC1, STRN3, TAF10, TBX3, MED26, ETHE1, SERTAD2, SLC35A1, PFDN6, ERH, ARL4C, BAIAP2L2, ECI1, MMP25, SLC5A5, CILP2, DAPP1, EIF5A, CA5B, MNMIP1, CDH1, RPS19, NPHS1, HSPA1A, ARID4B, PLEKHA4, SMOX, CLDN15, SMIM3, WNT4, CYP4F12, PORCN, NOCT, EIF4A2, COX6B2, RAB12, CDC37L1, OXSR1, OAF, SOCS4, PAM, KLF4, IRAK2, CASP7, RPS9, CRACR2B, PTGS1, GNA15, UBTD1, LPCAT2, DENND6A, RALGDS, ADAM10, DPYSL2, ERO1A, POU2F2, PATL1, STOM, ICAM5, BBLN, VHL, NPAS2, CCNC, HES4, NOD2, VAMP5, CBR1, PAXX, NUP58, ITPKC, ANKK1, QKI, TRIP10, UBAP2, CDK16, COL9A2, GTPBP2, RPL7A, PELO, LY75, SIRT2, CYP1A1, TMEM191B, RPL18, BLOC1S1, PPP1R18, RAB34, TUSC2, PERP, CERS5, CLIC3, C12orf75, CCDC91, NRBF2, TFPI, OSBPL10, PPP1R14A, ZNF706, SLC6A12, IDI1, CCL22, EOLA2, ATP6V1C2, ASPH, EDC3, ADAMTS9, SSR2, NPC2, VKORC1, RBP3, ST3GAL4, HTR1D, ZNF428, NFKBID, APOC1, HMGCR, NOTCH3, TGFB1, IL34, PPP1R14B, YJU2B, AK3, SLC20A1, WTAP, F3, PARD6B, SGPP1, RETREG1, TNIP1, MZT2B, DRAP1, ZBTB25, FHL2, VIPR1, GPC4, PGD, ITM2B, SGSH, ZC3H12A, TPST1, PHF19, CCN5, TFF3, ACTG1, METTL26, TBC1D15, DLGAP4, OTULINL, SCAND1, TFG, PICALM, RABAC1, KISS1R, ARF1, CDYL2, SRSF2, ISG15, NDUFAF3, SUZ12, RBM22, DNAJB6, ECHS1, PTGS2, EVA1B, BAG1, EIF1AD, MOB2, RNF186, MYL6B, ATP6AP1, FAAP20, PLBD2, CDX2, WEE1, CBFB, AHDC1, MAP2K3, ANKHD1, HNRNPA3, SPOCD1, UBE2H, PSMB4, ADM, MAP1LC3A, HIPK3, TJP1, CDIPT, CCPG1, MUC12, KRT6B, MTMR10, CAPNS1, NRM, CIMAP1B, EIF5B, YIPF4, MICA, TMPRSS2, TSPYL1, KDM6B, FSTL1, ANO9, SENP5, CACUL1, ZNF639, RTL8C, STX5, SH2D1B, SFN, PAQR6, MT-CYB, RPL37A, PLAU, DPM2, TP53INP2, ERLEC1, CNOT8, ETS2, HSF2, JUND, TIMP1, ARPP19, FBXO33, PIM1, NCOA7, NEDD4L, H1-2, ZYX, RND1, TMED3, FNDC11, WIPF2, TRIM29, SKP1, MMP1, BST2, SQSTM1, SLCO2A1, PHC2, RAB24, C8G, SECTM1, H1-10, S100A11, RAB32, TMED2, PDIA4, FAM131A, NUTF2, PLAUR, BCL6, URAD, CARS1, ZNF165, MED30, BID, LAMB3, SLC25A22, IRS2, VDAC1, SIN3A, GSKIP, UBXN1, ELAVL1, MZT2A, RAB5A, CDV3, KRAS, AUP1, FXYD5, DCTN6, GAS7, DXO, NHERF2, AKIRIN1, ATXN2, SMN1, CARD10, FOXP1, FADS3, SPG21, TPPP3, MYO6, FGF19, ADGRB2, HILPDA, HLA-E, PRXL2C, TMEM63B, GADD45B, CD40, SGK1, POR, PEDS1, PTGES3, COX8A, ATP6V1A, NAPG, KIF3C, JMJD6, RBCK1, COX6A1, HIF1A, CITED4, CBX4, ANKRD33B, CCDC124, P4HB, RNF7, LHFPL2, MCU, PLAAT3, COPS6, PNRC1, DDX19B, PHGDH, IL1A, ISYNA1, ELF3, PITPNB, MST1, PABPN1, SEC24A, FAM76A, RFNG, IGSF8, LRRFIP1, SLC75A1, PDZD8, CLTA, RIOK3, UBQLN1, BNIP3L, NFKBIE, SAA2, FOXA3, SPHK1, PARVA, FBXO32, DUSP10, TGIF2, GBE1, CSF2, KDELR1, TM6SF2, ADORA2B, HCFC1R1, RIPK2, GPSM1, COX16, ING1, HOXA9, EFNB1, TMEM120B, LAMTOR4, SOD2, RNF223, AHR, CRIM1, AKAP12, CGN, TMEM39A, DUSP5, H1-0, BPGM, ECSIT, CPEB3, OAS3, LENG1, AEBP2, CDC25B, TRIM54, SIRT1, GATA6, BDKRB2, SMIM15, GBP1, RHBDF2, SPCS1, SELENOW, DGKE, HMGB2, CIB1, ARL8A, TIPARP, NFKBIZ, EDF1, TMEM150B, CDC34, AKAP17A, PIP5K1A, MT-ATP6, SRSF5, RPS27A, TTC39A, IHH, ARIH1, FGD2, MCRIP1, MT-ATP8, FBLIM1, NCKAP1, TNFAIP1, ZFAND2B, CCL8, PI3, GCGR, GUCA2A, RELA, NCCRP1, SLC17A9, AIP, ODC1, IGFBP7, ABI1, CPXM1, GPATCH2, ZNHIT1, SPINT2, LNX2, NFKBIA, CXCR4, NDUFB8, GCH1, PRKAR1A, CPD, SCN4B, PMPCA, CBFA2T3, SEMA7A, TMC5, ZG16, ZFP36L1, PIAS4, RLIM, MB21D2, AHRR, ABHD14B, OSBP, UBE2W, NKX3-1, NUDT8, C12orf57, TXNRD1, GJB2, EPHA2, LMO7, GRPEL2, CXCL5, ZNF207, SERPINB9, LYN, TCIM, HS3ST1, STMP1, WFDC2, GAN, RPL28, OTUD3, SERF2, SELENOM, PRRX2, NPTN, CXCL2, SEC61A1, SLCO4A1, CXCL8, NKIRAS2, SLCO1B3, CXCL6, TINAGL1, RDH10, ATG16L2, CD83, PRKCSH, CLDN6, MDH2, SCAMP1, TMEM175, NINJ1, CLCF1, MYO15B, HLA-F, RAC2, SLC38A3, IL23A, ZFAND5, GNAZ, CTNNA1, NDRG2, TNFAIP8, TRAF1, MAPK9, PRKCG, SMURF2, RBM4, KDSR, CYTH2, ARRDC3, FRMD3, CD7, PDZK1IP1, LTB, NHLRC2, DEK, BABAM1, PHLDA3, PMP22, EHD1, MAST4, ADNP2, HSPA6, SYT8, CCDC85A, RPLP1, C5orf15, PPP1R14D, MYCL, TOP1, IDH3G, WDR54, COPE, IL17C, CAB39, TP53BP2, F11R, CXCL1, ARL6IP5, LRRFIP2
Column: ppat.1008851.s008.xlsx-Up_aafA_sig-GeneSymbol

Genes (180): MMP14, HSPA1A, MAP3K8, IER3, EDN2, TNFAIP8, LDAF1, BIRC3, PDLIM4, PTP4A1, RASSF5, TNFRSF11A, TMPRSS2, SLC7A5, YOD1, MAP1LC3B, TMBIM1, RARRES1, CCNI, GSKIP, SLC6A12, CEBPD, BAD, MMP24OS, ATF3, CLEC2D, TNFAIP2, IL1A, MT-CO2, MCU, RHOC, BNIP5, ETS1, NEURL3, IRAK2, PIM1, STAT5A, FOXO1, LMAN1, MTPN, JUNB, H1-10, RALY, ELOVL5, PPP3R1, TNFRSF9, BBC3, PBX4, BCL3, RPL18, ZFP36, TNIP1, INO80C, CXCL1, PPP1R15A, SDC4, UBAC2, BBLN, CX3CL1, NOS2, ARRDC3, TIPARP, CDV3, RPL28, TNFAIP3, RAB14, ARL6IP1, TNF, NUB1, MT-ND3, TRIP10, TPD52, BID, RAB5A, G0S2, UBE2H, RHOV, MT-ND4, PTBP3, CITED4, SCAND1, SERTAD2, BHLHE40, IL17C, MAX, CDC42EP5, EDC3, UBALD2, RPS19, HLA-B, DUSP10, CXCL8, MZT2B, MRPL23, CCL2, DUSP5, MYZAP, DDAH2, C2CD4A, CHAC1, COPE, SDCBP, IRF1, SAV1, BIK, LDLR, TIMM17B, GUK1, MAFF, CCL20, NFKB1, ARF1, NICOL1, SLC2A6, NFKBID, CRABP2, UBE2B, ZFP36L1, ARL5B, RIPK2, TRIB2, MT-CO3, SOD2, MT-CYB, PNRC1, CDC50A, RPS28, CXCL3, C5orf15, C2CD4B, CSF1, AREG, TSC22D3, HS3ST1, ATP1B1, TPRA1, EREG, NFKBIA, ZC3H12A, CTSD, CXCL2, NFKBIE, TNFSF9, MT-ATP6, HLA-A, HES4, ATP6AP2, NCCRP1, TRIM16, B4GALT1, RND1, TCIM, KLF5, CXCL6, POLR1H, MYADM, ICAM1, DRD1, MZT2A, GABARAPL2, MB21D2, CLDN12, DCAF15, GRINA, ALDOA, OAZ1, KLK1, RAB9A, PPP1R14D, H3-3B, PARD6B, NCEH1, NOCT, CDC42EP2, PPDPF, BRI3, RAP2C, CYP1A1, HSPA1B, PLAU
Column: ppat.1008851.s008.xlsx-UP_aafA_genes_overlap-Common_to_all

Genes (211): PLLP, STARD10, BHLHE41, NHERF2, F3, TPP1, CLDN1, RAB21, MT-ATP8, CEBPB, FSTL3, ACTG1, MAP2K1, PRRC2C, PATL1, SLC25A22, TRIM15, RYBP, EHD1, OTUD1, RAC1, SEC24B, PLPP2, LYN, SUDS3, PTAFR, PHLDA1, PARM1, GDF15, SULT2B1, CDC34, PCBP2, SECTM1, NFE2L2, RPS17, CBX4, AGPAT2, PPP1R15B, AIP, CTDNEP1, METTL26, LIF, UGCG, GPRC5C, OVOL1, DRC10, RFLNA, CCL22, ZFP91, TIMP1, SMAD2, CPEB2, STX4, SRSF2, SF3B2, CDKN1A, SLC30A7, RANBP9, GNB1, RELA, HCFC1R1, PARL, CBLC, MRPS6, RPS9, NEDD4L, ADRB1, RGMB, AEBP2, PXDC1, KIAA1217, ALDH1A3, TMED7, PELI1, HTR1D, SPPL3, CPEB4, MMP25, EEIG1, DNAJB6, NECAP2, NME3, RPL36, HIF1A, SNX16, IGFL1, NINJ1, WEE1, VAMP2, SELENOK, CD81, BNIP3L, SFN, MAP2K3, C17orf67, CDX1, COQ10B, RHCG, VKORC1, ATP6V1A, RAB6A, RAC2, CYSRT1, TMEM41B, GCH1, PLK3, UBQLN1, OTUB1, KRT17, JUN, SEC24A, RBPMS, ARL4C, RRAD, PICALM, JAG1, CCSER2, PIM3, TMEM41A, TRAPPC6B, ECE1, ALCAM, ETV7, COTL1, RPP25, PABPN1, STAU1, THBS1, R3HDM4, HMGA1, RBM7, SEMA7A, PLAUR, GOLPH3, RPS5, TBL1XR1, BCL2L1, CD83, PMP22, BCL6, PHLDA2, NFKBIB, TGFA, ELAVL1, PDE9A, MUC12, TRAF1, NECTIN4, RNF126, NAMPT, CLIC1, GNB2, ADM, PPP2CA, COMTD1, RAB5C, SQOR, HLA-E, TOP1, SLC1A5, BAZ1A, RPL13, ERRFI1, FGFBP1, YWHAG, ETV6, SLC5A3, MUC1, RAB12, BAIAP2L2, DRAM1, AXIN2, HIGD2A, TAPBP, PSMA1, PML, LHFPL2, UBXN1, KCNK1, LAMP1, ZFAND5, PLEK2, BATF2, EPHA2, ZYX, ISG20, MXD1, PTGES, SDCBP2, FOSL1, ARPC4, FEM1B, CMTM3, CHCHD10, UBE2M, PRDM1, MAPRE3, MSANTD3, PTPN12, RPLP1, ERLEC1, ST3GAL4, UBE2Z, ATP5F1D, NUAK2, NPIPB15, TUFT1, PPP4R2, USP14, SLMAP, CSNK2B
Column: ppat.1008851.s008.xlsx-UP_aafA_genes_overlap-Common_to_Duodenum_Jejunum_and_Colon

Genes (7): MT-ND4L, STX10, BABAM1, S100A16, TSPO, VPS28, MT-ND2
Column: ppat.1008851.s008.xlsx-UP_aafA_genes_overlap-Common_to_Duodenum_Ileum_and_Colon

Genes (47): ARFGAP3, CCNC, PRSS22, MSMO1, ANKRD22, GFPT1, TMCC3, BCL10, PRKAR1A, CDKN1C, MICB, WBP2, FAM43A, SEC24D, CLDN4, PCK1, TGIF2, LTB, CLIC3, TVP23B, BTG2, BDKRB2, MAPK3, CARD19, RHOG, YPEL3, IER5, SLC35A3, STARD4, CXCL5, DPM3, HLA-F, IDI1, FAM107B, CPEB3, HBEGF, SIPA1, NFKB2, WNT7B, TRAFD1, NFKBIZ, IL12RB1, SARAF, PHPT1, PRRC1, IL32, BSG
Column: ppat.1008851.s008.xlsx-UP_aafA_genes_overlap-Common_to_Jejunum_Ileum_and_Colon

Paper: PMC7553275 (part 3 of 8)
